Paper: PMC10287567
Gene lists read by software from the paper's tables and supplementary files (Rummagene). Names were converted to human gene symbols, whatever the organism studied; row order is not kept.

Column: 41591_2023_2327_MOESM3_ESM.xlsx-6_-_marker_genes-Unnamed_1
Caption: single-cell RNA sequencing (scRNA-seq) data and detailed, harmonized technical, biological and demographic metadata from **1**  Table 1. Overview and details of the datasets included in the HLCA. Table 2. Overview of the samples included in the HLCA, including experimental and donor metadata. Table 3. Encoding of a sample anatomical region into a 1D CCF score. Table 4. Mapping of datasets’ original cell type labels to the HLCA hierarchical reference annotation, which was built from coarsest annotation (level 1) to finest annotation (level 5, where available). Table 5. Overview of cell types in the final (manual) annotation in the HLCA, including their lower-level annotations (level 1: coarsest; level 5: finest). Table 6. Marker genes for each of the final cell types in the HLCA. Note that the marker gene set is hierarchical, with the first set of markers marking the cell type’s compartment (for example, ‘Stroma’ in the [ct]_marker_for column), the second set marking the coarse cell type (for example, ‘Fibroblast lineage’ in the [ct]_marker_for column) and the third set marking the actual cell type (for example, ‘Alveolar fibroblasts’ in the [ct]_marker_for column). [ct]_marker columns show the marker genes, while [ct]_marker_reference columns specify which part of the atlas was used as the reference for the differential expression analysis for those markers. For some cell types, only a single set of markers was sufficient to identify the cell type (for example, neuroendocrine). Table 7. Ranking of genes based on how often they are differentially expressed in different batches, across cell types. Table 11. Results of deconvolution of bulk expression data into cell type proportions, using the HLCA as a reference. Table 13. IPF disease signature genes for alveolar fibroblasts and alveolar macrophages. Table 14. Differentially expressed genes in alveolar fibroblast IPF-enriched cluster 0. Table 15. Differentially expressed genes per MDM cluster. Table 16. Filter parameter settings used for identifying robust marker genes for the HLCA cell types
Genes (9): ELF3, EPCAM, FXYD3, IGFBP2, SCGB3A2, SERPINF1, SFTA2, SFTPB, TSPAN1

Column: 41591_2023_2327_MOESM3_ESM.xlsx-6_-_marker_genes-Unnamed_4
Genes (9): CLIC5, ELF3, EPCAM, FXYD3, HOPX, SFTA2, SLC39A8, SPOCK2, TIMP3

Column: 41591_2023_2327_MOESM3_ESM.xlsx-6_-_marker_genes-Unnamed_7
Genes (9): BIRC5, CDKN3, CENPW, ELF3, EPCAM, FXYD3, HOPX, SFTA2, SLC39A8

Column: 41591_2023_2327_MOESM3_ESM.xlsx-6_-_marker_genes-Unnamed_10
Genes (9): C11orf96, ELF3, EPCAM, FXYD3, HOPX, MFSD2A, SFTA2, SLC39A8, TCIM

Column: 41591_2023_2327_MOESM3_ESM.xlsx-6_-_marker_genes-Unnamed_13
Genes (9): CFD, COL1A2, COL6A3, DCN, LUM, MFAP4, MFAP5, PI16, SCARA5

Column: 41591_2023_2327_MOESM3_ESM.xlsx-6_-_marker_genes-Unnamed_16
Genes (8): C1orf162, CCL20, CD53, CLEC7A, CORO1A, FAM89A, FCER1G, PTPRC

Column: 41591_2023_2327_MOESM3_ESM.xlsx-6_-_marker_genes-Unnamed_19
Genes (9): C1orf162, CCL18, CD53, CLEC7A, CORO1A, FCER1G, MT1E, MT1M, PTPRC

Column: 41591_2023_2327_MOESM3_ESM.xlsx-6_-_marker_genes-Unnamed_22
Genes (9): C1orf162, CD53, CENPW, CLEC7A, CORO1A, FCER1G, MND1, PTPRC, TYMS

Column: 41591_2023_2327_MOESM3_ESM.xlsx-6_-_marker_genes-Unnamed_25
Genes (9): CFD, COL1A2, COL6A3, DCN, FGFR4, LIMCH1, LUM, MFAP4, SPINT2

Column: 41591_2023_2327_MOESM3_ESM.xlsx-6_-_marker_genes-Unnamed_28
Genes (9): C1orf162, CD53, CLEC7A, CORO1A, CYP27A1, FABP4, FCER1G, MARCO, PTPRC

Column: 41591_2023_2327_MOESM3_ESM.xlsx-6_-_marker_genes-Unnamed_34
Genes (9): ELF3, EPCAM, FXYD3, IGFBP2, KRT15, KRT17, SERPINF1, TP63, TSPAN1

Column: 41591_2023_2327_MOESM3_ESM.xlsx-6_-_marker_genes-Unnamed_37
Genes (10): CCL5, CD28, CD4, CD40LG, CD53, CORO1A, ISG20, PTPRC, TNFRSF25, TRAT1

Column: 41591_2023_2327_MOESM3_ESM.xlsx-6_-_marker_genes-Unnamed_40
Genes (7): CCL5, CD53, CD8A, CD8B, CORO1A, ISG20, PTPRC

Column: 41591_2023_2327_MOESM3_ESM.xlsx-6_-_marker_genes-Unnamed_43
Genes (9): C1orf162, CD53, CLEC7A, CORO1A, FCER1G, FCN1, PTPRC, RNASE2, S100A12

Column: 41591_2023_2327_MOESM3_ESM.xlsx-6_-_marker_genes-Unnamed_46
Genes (9): ASRGL1, ELF3, EPCAM, FXYD3, IGFBP2, SERPINB3, SERPINF1, TCN1, TSPAN1

Column: 41591_2023_2327_MOESM3_ESM.xlsx-6_-_marker_genes-Unnamed_49
Genes (9): BPIFB1, CYP2F1, ELF3, EPCAM, FXYD3, IGFBP2, SCGB3A1, SERPINF1, TSPAN1

Column: 41591_2023_2327_MOESM3_ESM.xlsx-6_-_marker_genes-Unnamed_52
Genes (6): CD53, CLEC9A, CLNK, CORO1A, PTPRC, XCR1

Column: 41591_2023_2327_MOESM3_ESM.xlsx-6_-_marker_genes-Unnamed_55
Genes (9): C1orf162, CD1E, CD53, CLEC10A, CLEC7A, CORO1A, FCER1G, PKIB, PTPRC

Column: 41591_2023_2327_MOESM3_ESM.xlsx-6_-_marker_genes-Unnamed_58
Genes (9): CDC20B, E2F7, ELF3, EPCAM, FXYD3, IGFBP2, POGLUT3, SERPINF1, TSPAN1

Column: 41591_2023_2327_MOESM3_ESM.xlsx-6_-_marker_genes-Unnamed_64
Genes (5): CLDN5, CLEC14A, DKK2, ECSCR, IGFBP3

Column: 41591_2023_2327_MOESM3_ESM.xlsx-6_-_marker_genes-Unnamed_67
Genes (9): AQP1, CLDN5, CLEC14A, ECSCR, FCN3, IL7R, MT1M, RNASE1, SPARCL1

Column: 41591_2023_2327_MOESM3_ESM.xlsx-6_-_marker_genes-Unnamed_70
Genes (9): AQP1, C7, CLDN5, CLEC14A, CPE, ECSCR, MMRN1, RNASE1, SPARCL1

Column: 41591_2023_2327_MOESM3_ESM.xlsx-6_-_marker_genes-Unnamed_73
Genes (9): AQP1, CLDN5, CLEC14A, ECSCR, OLFM1, RNASE1, SPARCL1, TPD52L1, ZNF385D

Column: 41591_2023_2327_MOESM3_ESM.xlsx-6_-_marker_genes-Unnamed_76
Genes (9): ALDH1A3, CEACAM5, ELF3, EPCAM, FXYD3, GPX8, IGFBP2, SERPINF1, TSPAN1

Column: 41591_2023_2327_MOESM3_ESM.xlsx-6_-_marker_genes-Unnamed_79
Genes (9): CEACAM5, ELF3, EPCAM, FXYD3, IGFBP2, LYPD2, PSCA, SERPINF1, TSPAN1

Column: 41591_2023_2327_MOESM3_ESM.xlsx-6_-_marker_genes-Unnamed_82
Genes (9): BPIFB1, C16orf89, ELF3, EPCAM, FXYD3, IGFBP2, NPDC1, SERPINF1, TSPAN1

Column: 41591_2023_2327_MOESM3_ESM.xlsx-6_-_marker_genes-Unnamed_85
Genes (6): CD53, CORO1A, CRHBP, MAP7, PTPRC, SERPINE2

Column: 41591_2023_2327_MOESM3_ESM.xlsx-6_-_marker_genes-Unnamed_88
Genes (9): DSG3, ELF3, EPCAM, FXYD3, IGFBP2, RAB38, SERPINF1, TNS4, TSPAN1

Column: 41591_2023_2327_MOESM3_ESM.xlsx-6_-_marker_genes-Unnamed_91
Genes (8): C1orf162, CD53, CLEC7A, CORO1A, F13A1, FCER1G, FOLR2, PTPRC

Column: 41591_2023_2327_MOESM3_ESM.xlsx-6_-_marker_genes-Unnamed_94
Genes (6): BSND, CLCNKB, ELF3, EPCAM, FXYD3, IGF1

Column: 41591_2023_2327_MOESM3_ESM.xlsx-6_-_marker_genes-Unnamed_97
Genes (10): CCL21, CLDN5, CLEC14A, ECSCR, FLT4, MMRN1, PKHD1L1, PROX1, SEMA3D, TFF3

Column: 41591_2023_2327_MOESM3_ESM.xlsx-6_-_marker_genes-Unnamed_100
Genes (7): CCL21, CLDN5, CLEC14A, ECSCR, LYVE1, MMRN1, TFF3

Column: 41591_2023_2327_MOESM3_ESM.xlsx-6_-_marker_genes-Unnamed_103
Genes (5): CLDN5, CLEC14A, ECSCR, MKI67, TOP2A

Column: 41591_2023_2327_MOESM3_ESM.xlsx-6_-_marker_genes-Unnamed_106
Genes (6): CD53, CORO1A, MS4A2, PTPRC, RGS13, SLC18A2

Column: 41591_2023_2327_MOESM3_ESM.xlsx-6_-_marker_genes-Unnamed_109
Genes (6): COL1A2, DCN, ITLN1, KLK11, MFAP4, UPK3B

Column: 41591_2023_2327_MOESM3_ESM.xlsx-6_-_marker_genes-Unnamed_112
Genes (5): CCL19, CD53, CORO1A, LAD1, PTPRC

Column: 41591_2023_2327_MOESM3_ESM.xlsx-6_-_marker_genes-Unnamed_115
Genes (8): C1orf162, CD53, CLEC7A, CORO1A, FCER1G, HAMP, PTPRC, SPP1

Column: 41591_2023_2327_MOESM3_ESM.xlsx-6_-_marker_genes-Unnamed_118
Genes (8): BEST4, ELF3, EPCAM, FXYD3, IGFBP2, LYPD2, SERPINF1, TSPAN1

Column: 41591_2023_2327_MOESM3_ESM.xlsx-6_-_marker_genes-Unnamed_121
Genes (9): CIMIP1, ELF3, EPCAM, FXYD3, IGFBP2, RSPH1, SERPINF1, SPMIP6, TSPAN1

Column: 41591_2023_2327_MOESM3_ESM.xlsx-6_-_marker_genes-Unnamed_124
Genes (9): ATP1B1, CFD, COL1A2, COL6A3, DCN, LMOD1, LUM, MFAP4, TYRP1

Column: 41591_2023_2327_MOESM3_ESM.xlsx-6_-_marker_genes-Unnamed_127
Genes (8): CCL5, CD53, CORO1A, FCGR3A, GNLY, ISG20, PTPRC, SPON2

Column: 41591_2023_2327_MOESM3_ESM.xlsx-6_-_marker_genes-Unnamed_133
Genes (9): C1orf162, CD53, CLEC7A, CORO1A, FCER1G, FCN1, LILRA5, MTSS1, PTPRC

Column: 41591_2023_2327_MOESM3_ESM.xlsx-6_-_marker_genes-Unnamed_136
Genes (9): CFD, COL15A1, COL1A2, COL6A3, CXCL14, DCN, DIO2, LUM, MFAP4

Column: 41591_2023_2327_MOESM3_ESM.xlsx-6_-_marker_genes-Unnamed_145
Genes (6): CD53, CORO1A, LILRA4, PTPRC, SCT, SMPD3

Column: 41591_2023_2327_MOESM3_ESM.xlsx-6_-_marker_genes-Unnamed_148
Genes (9): ATF3, COL1A2, DCN, EGR1, FOSB, MFAP4, MYH11, PLN, TINAGL1

Column: 41591_2023_2327_MOESM3_ESM.xlsx-6_-_marker_genes-Unnamed_151
Genes (9): CCL28, ELF3, EPCAM, FAM3D, FXYD3, KLF5, KRT19, MGST1, TCN1

Column: 41591_2023_2327_MOESM3_ESM.xlsx-6_-_marker_genes-Unnamed_154
Genes (9): BPIFB2, CCL28, ELF3, EPCAM, FAM3D, FXYD3, MUC5B, NKX3-1, TCN1

Column: 41591_2023_2327_MOESM3_ESM.xlsx-6_-_marker_genes-Unnamed_157
Genes (8): CCL28, ELF3, EPCAM, FAM3D, FXYD3, PRB3, S100A1, TCN1

Column: 41591_2023_2327_MOESM3_ESM.xlsx-6_-_marker_genes-Unnamed_160
Genes (9): CCL28, ELF3, EPCAM, FAM3D, FXYD3, MUC7, ODAM, STATH, TCN1

Column: 41591_2023_2327_MOESM3_ESM.xlsx-6_-_marker_genes-Unnamed_166
Genes (6): COL1A2, DCN, MFAP4, MYH11, PLN, TINAGL1

Column: 41591_2023_2327_MOESM3_ESM.xlsx-6_-_marker_genes-Unnamed_169
Genes (9): APOC1, CFD, COL1A2, COL6A3, DCN, LUM, MARCKSL1, MFAP4, MMP23B

Column: 41591_2023_2327_MOESM3_ESM.xlsx-6_-_marker_genes-Unnamed_172
Genes (8): ELF3, EPCAM, FXYD3, IGFBP2, KRT5, SERPINB3, SERPINF1, TSPAN1

Column: 41591_2023_2327_MOESM3_ESM.xlsx-6_-_marker_genes-Unnamed_175
Genes (8): CCL5, CD53, CENPW, CORO1A, ISG20, MKI67, PTPRC, TK1

Column: 41591_2023_2327_MOESM3_ESM.xlsx-6_-_marker_genes-Unnamed_181
Genes (8): ELF3, EPCAM, FXYD3, IGFBP2, RNASE1, SERPINF1, SFTPB, TSPAN1

Column: 41591_2023_2327_MOESM3_ESM.xlsx-13a_-_IPF_disease_sign_Alv_fib-names
Genes (20): ASPN, CHN1, CNN1, COMP, CPE, CRABP2, CTHRC1, EPS8, IGFBP2, INHBA, MAP1B, NOTCH3, PDLIM4, POSTN, RGS16, SFRP2, SFRP4, TGFBI, TINAGL1, TPBG

Column: 41591_2023_2327_MOESM3_ESM.xlsx-13b_-_IPF_disease_sign_Alv_mac-names
Genes (18): AREG, CCL3, COXFA4L3, CREM, DDIT4, DUSP2, FCGR2B, GPR183, IER3, IFITM2, IFITM3, JUNB, NR4A2, RGS1, RGS2, SLC2A3, TIMP1, ZFP36L1

Column: 41591_2023_2327_MOESM3_ESM.xlsx-14_-_alv_fib_cl_0_diff_genes-names
Genes (69): ABL2, AHR, ANTXR1, ARF6, ARPC1B, AXL, B4GALT1, BAG3, CBX3, CCDC80, CLEC11A, CLMP, COL14A1, COL18A1, COL4A2, COL5A1, COL5A2, CRIP2, CTSK, CXCL2, DPYSL3, EIF3J, ELL2, ERCC1, FBLN2, FHL2, FNDC3B, GEM, GNL3, HAS2, HSPH1, IFI27L2, IGF1, IGFBP4, IL32, ITIH5, MAP2K3, MAT2A, MDK, MIDN, MMP19, MT1A, PDE4D, PET100, PHLDA1, PIM1, PLAUR, PRRX1, RAP1B, RBFOX2, RUNX1, SERPINE1, SFRP2, SH3PXD2A, SLC2A3, SPSB1, STEAP1, STEAP2, THY1, TNFAIP6, TPPP3, TSHZ2, TUBA1C, TUBB2A, TYMP, UAP1, UBE2E2, UGCG, YWHAG

Column: 41591_2023_2327_MOESM3_ESM.xlsx-15b_-_MdM_cl_1_genes-names
Genes (121): ABCC1, AGTPBP1, AMBRA1, ANKS1A, ANKUB1, ARB2A, ARFGEF2, ARHGAP15, ARID2, ARMH3, ARSG, AVL9, BABAM2, BCAS3, BMPR2, BRAF, BTAF1, BTBD9, CD163L1, CDK13, CDK14, CDKAL1, CLASP1, CMSS1, COG5, CRADD, DENND1A, DGKI, DMXL1, DNMBP, DYRK1A, ECPAS, EEPD1, EIF2AK3, FAF1, FAM13B, FAM168A, FBXL20, FBXO34, FBXW7, FCHSD2, FHIT, FOXK2, FOXO1, FRYL, GATAD2B, GPATCH8, HIP1, ITPR1, JAZF1, KCNE1, KDM4C, KDM6A, KIF13A, LDLRAD3, MALT1, MAML3, MAMLD1, MCF2L2, MGAT5, MON2, MTMR3, NCOA2, NEK7, NHSL1, NPIPB4, NPLOC4, PCCA, PDE3B, PI4KA, PID1, PITPNC1, PSD3, QTMAN, RAD51B, RAPGEF2, RASA2, RIC1, RLF, RNF38, RPS6KC1, SETD2, SFMBT2, SIK2, SIPA1L2, SLCO3A1, SLMAP, SMYD3, SRGAP1, STARD13, STIM1, STK3, SVIL, SYTL3, TANC2, TBC1D14, TBC1D8, TET3, TG, TLK2, TMCC1, TMEM52B, TNIK, TPRG1, TPST1, TRAF3, TRAPPC10, TRAPPC9, TSPAN7, TULP4, VAV3, VPS13B, VPS13D, WDFY3, WDR70, WWOX, ZBTB20, ZMYM4, ZNF292, ZNF609, ZNRF2

Column: 41591_2023_2327_MOESM3_ESM.xlsx-15c_-_MdM_cl_2_genes-names
Genes (46): APOBEC3A, ATF5, CCL3L1, CCL4L2, CCL7, CCL8, CD300E, CMPK2, CXCL10, DEFB1, DTX3L, GBP1, GBP2, GBP5, HERC5, IFI27, IFI44, IFI44L, IFIH1, IFIT1, IFIT2, IFIT3, IFITM1, IL4I1, IRF7, ISG20, LGALS3BP, LILRB1, MX2, OAS1, OAS2, OAS3, OASL, OPTN, PHLDA2, PLAAT4, PSMB10, RSAD2, SAMD9L, SERPING1, SLC43A3, SP110, SPHK1, TAP1, TNFSF10, XAF1

Column: 41591_2023_2327_MOESM3_ESM.xlsx-15d_-_MdM_cl_3_genes-names
Genes (24): ADAMTSL4, AQP3, DDOST, EGR1, GLDN, HACD4, HDDC2, ID3, IMPDH1, JAML, NME2, PLAAT3, PNPLA2, POLR2F, PTPMT1, QPCT, S100A13, SFTPC, STMN1, TAF9, TMEM243, TMEM256, TNFSF13, TOMM5

Column: 41591_2023_2327_MOESM3_ESM.xlsx-15e_-_MdM_cl_4_genes-names
Genes (32): A2M, ALDH1A1, ARL4C, ATP5PO, C2, CCDC107, CMKLR1, CREBL2, CTDNEP1, EVI2A, FGL2, FOLR2, FUCA1, GIMAP4, GPR34, HLA-DOA, MAF, MPEG1, MSRB2, NTAN1, OLFML2B, PIK3IP1, SAP30, SDC3, SELENOP, SLC40A1, SMPDL3A, STAB1, TMEM205, TMT1A, VEGFB, VKORC1

Column: 41591_2023_2327_MOESM3_ESM.xlsx-15f_-_MdM_cl_5_genes-names
Genes (42): ARL5B, BAG3, BIRC3, CALHM6, CCL3L3, CCL4L2, CD300E, CFP, CKS2, CLEC10A, CLEC4E, CSRNP1, DDIT4, DDX3Y, DNAJA4, EHD1, F13A1, FKBPL, FNIP1, G0S2, HES1, HSPA6, IGFBP7, IL10, IL1A, JAML, LDLR, MGP, MMP9, OSM, PHLDA2, POLR1F, PRMT9, PTGS2, SEMA6B, SERPINB2, SFTPC, SLC7A5, THAP2, VKORC1, ZC3H12A, ZFAND2A

Column: 41591_2023_2327_MOESM3_ESM.xlsx-15g_-_MdM_cl_6_genes-names
Genes (10): CES1, ESRRA, FABP4, GPX3, JAML, PTPMT1, RARRES1, RBP4, TGM2, VKORC1
